Paper: PMC6515672
Source: Rummagene, which extracts columns of genes from supplementary tables. Genes are given as human symbols even where the study used another organism, and not in the table's order.

Column: 12885_2019_5645_MOESM3_ESM.docx-0-Table_S3_Interobserver_agreement_of_the_IHC_staining_score_with_regard_to_tumor_quantity_and_intensity_of_staining; 12885_2019_5645_MOESM2_ESM.docx-0-Table_S2_Antibodies_used_for_immunohistochemical_analyses
Caption: between the observers with regard to the intensity score ranged between 휅 = 0.515 (CPA**3**)  Table S3. Interobserver agreement of the IHC staining score with regard to tumour quantity and intensity of staining. (DOCX 39 kb)
Genes (5): CPA3, EZH2, MCM2, TOP2A, TPX2

Column: 12885_2019_5645_MOESM1_ESM.docx-0-Table_S1_Minimized_signature_for_prediction_of_pemetrexed_response_1
Caption: patients who had undergone curative surgical resection at the Erasmus Medical Center (Rotterdam) between **1**  Table S1. Minimized signature for prediction of pemetrexed response. (DOCX 66 kb)
Genes (23): AQP3, ASPM, CENPA, CENPF, CPA3, DEPDC1, DTL, EZH2, KIF11, KIF15, KIF20A, MCM2, NDC80, NUF2, NUSAP1, PRIM1, RAD51AP1, RFC4, TOP2A, TPX2, TTK, TYMS, UBE2C
